Source: Rummagene, which extracts columns of genes from supplementary tables. Genes are given as human symbols even where the study used another organism, and not in the table's order.

Genes (26): AGPS, ASNS, BNIP3L, CFAP52, EEF1E1, EFCAB6, FAM43A, GALNT17, IKZF2, INTS7, KIF18A, KLHL31, LDHA, MEGF11, MFAP3, MYH3, NCAM1, NFE2L1, RESP18, RIMS2, SEMA5A, SNX13, ST18, SULF2, SUPT4H1, TMEM14C
Column: 12711_2015_Article_120.pdf-3-6_Nearest_genes

Genes (7): CDK5R2, HAUS7, ID2, PARP11, PI4K2A, SPDEF, WDFY3
Column: 12711_2015_Article_120.pdf-4-Nearest_genes

Paper: PMC4427942
